Paper: PMC9873358
Gene lists read by software from the paper's tables and supplementary files (Rummagene). Names were converted to human gene symbols, whatever the organism studied; row order is not kept.

Column: v1.xml-Table_2-Gene
Genes (9): DHFR HPRT1 IL10 IL2 IL6 NOS1 PTS QDPR SPR
